Source: Rummagene, which extracts columns of genes from supplementary tables. Genes are given as human symbols even where the study used another organism, and not in the table's order.

Genes (28): PDGFRA, HCK, EPHA6, FYN, FGFR3, JAK2, SRC, EPHB3, INSR, FLT3, YES1, EPHB2, IGF1R, LYN, FGFR2, FGR, FGFR1, JAK3, EPHA7, RYK, EPHB1, ROR1, RET, EPHB4, EPHA3, FLT1, KDR, PDGFRB
Column: DOM-25-2105.nxml-TABLE_1-Family

Genes (91): PTK2, MBP, MAPK7, EPHA2, PTPN11, PECAM1, TEC, PIK3R1, NCF1, PLCG2, LCK, RBL2, CDK7, VSIR, ANXA1, ZAP70, FLT4, KIT, EGFR, JAK2, FYN, CDK2, PDGFRB, KRT6B, PDPK1, BTLA, FRK, TEK, MAPK1, EPOR, FGFR2, CDK4, INSR, FGFR3, BCKDHA, FGFR1, EPHB4, PLCG1, PTPN6, C1R, DCX, PDHA2, KDR, JAK3, KRT8, MPZL1, YES1, EPHA4, IRS1, RASA1, PPP2CB, CD28, CD247, GAB1, EPHA7, FER, ANXA2, MAPKAPK3, EPB41, ERBB3, ENO2, CDK1, ERBB4, MST1R, CTNNB1, MAPK3, FLT1, AKT1, LAT, IRS2, PRRX2, CD79A, FES, CD70, MAPK10, VCL, JAK1, PTK2B, EFS, GSK3B, MAPK8, DYRK1A, SLC4A1, EPHA1, LYN, CD3E, PXN, STAT3, ERBB2, HAVCR2, SYK
Column: DOM-25-2105-s003.csv--sub_gene

Genes (78): EPHA2, DDR1, TYRO3, AKT1, JAK3, TIE1, IGF1R, ATR, KDR, PTK6, TNK2, EPHA8, LYN, TXK, BLK, ZAP70, BMX, BTK, EPHA5, HCK, AKT3, RPS6KC1, DDR2, FGFR4, FGFR3, PRKX, FLT3, EPHA4, RYK, FES, SYK, PDGFRA, YES1, MST1R, LCK, PIM1, TEC, AXL, FRK, EPHA3, FGR, SGK2, ROR2, INSR, ROS1, FYN, EPHB3, ERBB2, ALK, LTK, JAK2, PTK2, CSK, EPHB1, FLT1, ITK, EGFR, EPHB2, EPHA6, EPHA1, ERBB4, RET, EPHA7, PDGFRB, AKT2, ERBB3, TYK2, ROR1, SRC, TNK1, KIT, PIM2, FGFR2, SGK1, FGFR1, FER, TEX14, EPHB4
Column: DOM-25-2105-s003.csv--kinase

Genes (82): ATM, DSP, FGA, STMN2, PFKFB3, CAMK2G, DCX, CDC25A, NEK2, RYR1, PFKL, CACNA1C, PTPN12, GYS2, PDE5A, ERF, FXYD1, GRIN1, PRKACG, ERBB2, CFTR, MBP, CHRM1, BCKDK, CSF1R, C1R, NOS3, KIF11, PYGL, NFKB1, TH, BRCA1, VASP, NCF1, PPP1R17, TLE2, TOP2A, KCNB1, PHKA1, RAB1A, PRKAR2A, MYBL2, CSF3R, AR, RDX, PRKAR2B, CSNK2A1, PPP2CB, REL, GPR6, MTOR, BAD, KIF2C, FOXO3, EPB42, MYBPC3, LIPE, YAP1, PRKDC, MAP2K1, MAPK10, RPS6, LMNB1, CDK7, PPP1R1A, ADRB2, ADD2, CREB1, PDPK1, H2BC21, GRIK2, CFL1, CD27, VTN, RPS6KA1, ESR1, PLEK, AKT1, NFKBIA, MARCKS, AURKA, CENPA
Column: DOM-25-2105-s001.csv--sub_gene

Paper: PMC10947446
